Source: Rummagene, which extracts columns of genes from supplementary tables. Genes are given as human symbols even where the study used another organism, and not in the table's order.

Genes (176): ABCB5 ABO ACTN4 ADA ADH1C ANO1 APC APP ATG3 ATP7B AXIN1 BAG1 BAX BCL2 BMI1 BMP2 BMP5 BRCA1 BRCA2 CA9 CAPG CAV1 CCL19 CCL3 CCN2 CCND1 CD1A CD24 CD34 CD40 CD44 CD46 CD55 CD59 CD68 CD80 CD86 CD9 CDK1 CDK2 CDK2AP1 CDK4 CDK6 CDKN2A CRNN CSMD1 CTLA4 CXCL10 CXCL8 CXCL9 CXCR4 CYP1A1 CYP1B1 CYP2D6 CYP2E1 CYP3A5 DCC DCUN1D1 DDX59 DMBT1 DNMT1 DNMT3A DNMT3B EGFR EGR1 EPS8 ERBB2 ERBB3 ETS1 FAS FAT1 FEZ1 FGF1 FGF10 FGF3 FGFR1 FGFR3 FHIT FYN GSDMB GSTM1 GSTP1 GSTT1 HAX1 HMGA2 ICAM1 IGF2 IGF2R IL10 IL15 IL18 IL2 IL6 IL6R ING1 ING5 IRF8 LDB1 LIMA1 LIN7C LMO4 LRP12 LTO1 MCL1 MCM2 MDM2 MGMT MICA MMP1 MMP11 MMP2 MMP3 MMP9 MT-CO2 MTHFR MTNR1A MUC1 MUTYH NAT1 NAT2 NDRG1 NDRG2 NFKB1 NOS2 NOTCH1 NSD1 OGG1 PCNA PDCD5 PDK2 PDPN PGP PIK3CA PIM1 PIN1 PRB4 PRL PRTFDC1 PTEN PTK6 RAC1 RAD21 RB1 RBMX RIN1 RPL14 S100A2 S100A4 SART1 SART3 SHANK2 SHH SKP2 SMAD2 SMAD4 SP1 SRPX2 STAT3 TAP1 TAP2 TIAM1 TIMP1 TIMP2 TLR4 TNF TP53 TRPV1 TSC2 VCAM1 WNT1 WRN WWOX XIAP XPA XRCC1 YWHAZ
Column: pone.0175185.s002.docx-0-Gene_symbol
Caption: genes mentioned above, 202 OC-related genes were finally obtained; these genes are provided in **S1 Table**  202 genes related to oral cancer and their sources.(DOCX)  Click here for additional data file

Genes (119): ABCB5 ACTN4 ADA ANO1 APC ATG3 ATP7B BAG1 BAX BMI1 BMP2 BRCA1 BRCA2 CAPG CCL19 CCL3 CD1A CD24 CD40 CD44 CD55 CD59 CD80 CD86 CDK1 CDK2 CDK4 CDK6 CDKN2A CRNN CSMD1 CTLA4 CXCL10 CXCL8 CXCR4 CYP1B1 CYP2D6 CYP3A5 DCUN1D1 DDX59 DMBT1 DNMT1 DNMT3B EGFR EPS8 ERBB2 ETS1 FAS FEZ1 FGF1 FGF3 FGFR1 FHIT FYN GSDMB GSTP1 GSTT1 HMGA2 ICAM1 IGF2 IL10 IL15 IL2 IL6 ING1 IRF8 LIMA1 LIN7C LRP12 LTO1 MCM2 MDM2 MICA MMP11 MMP2 MMP3 MTHFR MTNR1A MUTYH NAT1 NDRG1 NDRG2 NOS2 NOTCH1 OGG1 PDCD5 PDK2 PGP PIM1 PIN1 PRB4 PRL PTEN PTK6 RAD21 RB1 RBMX RIN1 RPL14 S100A4 SART1 SHANK2 SHH SMAD2 SMAD4 SRPX2 TAP1 TAP2 TIMP1 TIMP2 TNF TP53 TSC2 VCAM1 WNT1 WWOX XIAP XRCC1 YWHAZ
Column: pone.0175185.s002.docx-0-Source

Genes (120): ABO ACTN4 ADH1C ANO1 APP ATG3 AXIN1 BAG1 BCL2 BMI1 BMP5 BRCA1 CA9 CAPG CAV1 CCL19 CCN2 CCND1 CD1A CD34 CD40 CD46 CD55 CD68 CD80 CD9 CDK1 CDK2AP1 CDK4 CDKN2A CRNN CTLA4 CXCL8 CXCL9 CXCR4 CYP1A1 CYP1B1 CYP2E1 CYP3A5 DCC DCUN1D1 DMBT1 DNMT3A DNMT3B EGR1 EPS8 ERBB3 ETS1 FAT1 FEZ1 FGF10 FGF3 FGFR3 FHIT FYN GSTM1 GSTP1 HAX1 HMGA2 ICAM1 IGF2R IL10 IL18 IL2 IL6R ING5 IRF8 LDB1 LIMA1 LMO4 LRP12 MCL1 MCM2 MGMT MICA MMP1 MMP2 MMP9 MT-CO2 MTHFR MUC1 MUTYH NAT2 NDRG1 NFKB1 NOS2 NSD1 OGG1 PCNA PDCD5 PDPN PIK3CA PIM1 PRB4 PRTFDC1 PTEN RAC1 RAD21 RB1 RIN1 S100A2 S100A4 SART3 SHANK2 SKP2 SMAD2 SP1 SRPX2 STAT3 TAP1 TIAM1 TIMP1 TLR4 TP53 TRPV1 TSC2 WRN WWOX XPA XRCC1
Column: pone.0175185.s002.docx-0-Source_1

Paper: PMC5383255
